Paper: PMC11906350 (part 4 of 5)
Source: Rummagene, which extracts columns of genes from supplementary tables. Genes are given as human symbols even where the study used another organism, and not in the table's order.

Column: 41588_2025_2096_MOESM4_ESM.xlsb-Table_16-Unnamed_4
Genes (2468): A1BG A2M AAMDC ABCA1 ABCA7 ABCC1 ABCC2 ABCC3 ABCC4 ABCD4 ABCG2 ABHD1 ABHD12 ABHD14B ABLIM3 ABO ABT1 ACAA1 ACAD8 ACADM ACADS ACADVL ACAP2 ACAT1 ACAT2 ACBD6 ACBD7 ACCSL ACD ACE ACHE ACOT1 ACOT13 ACOT2 ACOT4 ACOT7 ACOX1 ACP1 ACP5 ACP6 ACRBP ACSM3 ACTA2 ACVRL1 ACY3 ACYP1 ACYP2 ADA ADA2 ADAM10 ADAM12 ADAM15 ADAM22 ADAM23 ADAM8 ADAM9 ADAMTS13 ADAMTS4 ADAMTS5 ADAMTSL4 ADAMTSL5 ADD1 ADGRA3 ADGRB3 ADGRD1 ADGRE1 ADGRE2 ADGRE5 ADGRG1 ADH5 ADI1 ADM2 ADORA2A ADPRM AFAP1 AFF1 AFF3 AFG2B AFMID AGA AGAP4 AGER AGFG2 AGMAT AGPAT1 AGRN AHCY AHNAK AHRR AHSP AIF1 AIF1L AIP AK1 AKAP12 AKAP7 AKR1A1 AKR1C1 AKR1C3 AKR1E2 AKR7A3 ALAD ALCAM ALDH1A1 ALDH2 ALDH3B1 ALDH4A1 ALDH5A1 ALDH6A1 ALDH7A1 ALDH8A1 ALDH9A1 ALDOC ALKBH3 ALMS1 ALOX15B ALOX5 ALPL AMFR AMIGO1 AMIGO2 AMN AMPD3 AMY2B ANG ANGPT1 ANKMY2 ANKRD11 ANKRD27 ANKRD28 ANKRD40 ANKRD54 ANPEP ANTXR2 ANXA1 ANXA11 ANXA2 ANXA4 ANXA5 ANXA7 AOC1 AP1G2 AP3B1 AP4M1 APBB1IP APEX1 APLP2 APMAP APOBEC3G APOBR APOL1 APOL3 APP APPL2 APRT AQP10 ARB2A AREG ARFIP1 ARG1 ARG2 ARHGAP17 ARHGAP25 ARHGAP33 ARHGAP39 ARHGEF10 ARHGEF12 ARHGEF5 ARL2BP ARL3 ARL4D ARMC7 ARPC1B ARSA ARSB ARVCF ASAH1 ASAH2 ASF1A ASGR2 ASL ASPH ASPSCR1 ASRGL1 ATAT1 ATF6 ATF6B ATG16L1 ATG4C ATOX1 ATP10D ATP13A1 ATP1B1 ATP1B2 ATP5IF1 ATP5MF ATP8B2 ATP8B4 ATRAID ATRN ATXN3 AXL AZU1 B3GALT6 B3GAT3 B3GLCT B3GNT2 B3GNT5 B3GNT7 B3GNT8 B4GALT1 B4GALT6 B4GALT7 B4GAT1 BACC1 BACH1 BAG4 BAG6 BAIAP2 BAMBI BANK1 BAX BAZ1B BBOF1 BBS1 BCAM BCAT1 BCAT2 BCL2L11 BCL9 BCR BDH2 BET1L BFAR BGLAP BID BIN1 BIN2 BIRC2 BIRC6 BLMH BLNK BLOC1S6 BLVRB BMERB1 BMP1 BMP6 BNIP3L BOC BOLA1 BOLA3 BORCS6 BORCS7 BPGM BPHL BPI BPNT2 BRK1 BSG BST1 BTD BTN2A1 BTN2A2 BTN3A1 BTN3A2 BTN3A3 BTNL8 BUD13 BUD31 BZW1 C11orf68 C12orf43 C19orf53 C1QA C1QTNF6 C1RL C1orf116 C1orf198 C2 C2CD2L C3 C4A C4B C4BPA C4BPB C5 C6orf47 C8G C8orf82 CA1 CA11 CA12 CA13 CA2 CA4 CA6 CA8 CABIN1 CABP5 CACNB3 CAD CALCOCO1 CALCOCO2 CALR CALY CAMKK1 CAMTA2 CANT1 CAPG CAPN1 CAPN2 CAPS CARD9 CARHSP1 CASKIN2 CASP1 CASP10 CASP3 CASP7 CASP8 CASP9 CASS4 CAT CBL CBR1 CBR3 CBS CC2D1A CCDC126 CCDC134 CCDC159 CCDC163 CCDC17 CCDC57 CCDC6 CCDC88B CCDC9B CCHCR1 CCL23 CCL3 CCL4 CCL5 CCM2 CCN3 CCNH CCNT2 CCR3 CCS CCT6A CD101 CD109 CD14 CD160 CD163 CD164 CD177 CD1C CD200 CD200R1 CD207 CD209 CD22 CD226 CD244 CD27 CD274 CD276 CD28 CD2AP CD2BP2 CD300A CD300C CD300E CD300LF CD302 CD33 CD36 CD38 CD4 CD40 CD46 CD48 CD5 CD55 CD59 CD6 CD68 CD7 CD72 CD74 CD79B CD80 CD83 CD84 CD86 CD8A CD93 CDA CDC123 CDC27 CDC37 CDC42SE2 CDCP1 CDH1 CDH2 CDH23 CDH5 CDH6 CDHR1 CDHR5 CDK10 CDK12 CDKN1A CDKN2D CDON CEACAM1 CEACAM19 CEACAM21 CEACAM6 CEACAM8 CEBPB CELSR2 CEMIP2 CEP112 CEP152 CEP170 CEP20 CEP43 CEP68 CEP85 CEP89 CERS4 CERT1 CES1 CES2 CETN3 CETP CFD CFH CFL2 CGREF1 CHAC2 CHCHD10 CHCHD2 CHD3 CHD7 CHGB CHI3L1 CHI3L2 CHIT1 CHKB CHL1 CHLSN CHMP1A CHMP2B CHMP3 CHMP6 CHPT1 CHRNA5 CHST11 CHST12 CHST15 CIMAP1B CKAP4 CLC CLEC10A CLEC11A CLEC12A CLEC1A CLEC1B CLEC4A CLEC4C CLEC4D CLEC4G CLEC6A CLEC7A CLGN CLIC5 CLIP2 CLN3 CLN5 CLSTN3 CLYBL CMBL CMPK1 CNDP2 CNN1 CNN2 CNNM2 CNOT3 CNP CNPY3 CNPY4 CNRIP1 COBLL1 COCH COL10A1 COL11A2 COL15A1 COL18A1 COL6A1 COL6A2 COLEC12 COLGALT1 COLQ COMMD1 COMT COPS3 COPS6 COQ6 COQ8B CORO1A CORO1B COXFA4L3 CPAP CPM CPNE1 CPOX CPPED1 CPQ CPS1 CPT1B CPT2 CPTP CPVL CPXM1 CPXM2 CR1 CR2 CRACR2A CRADD CRAT CREB3L4 CREG1 CRELD1 CRELD2 CRIM1 CRIP2 CRISP2 CRISP3 CRISPLD2 CRTAM CRYZ CSF1R CSF2RB CSF3R CSGALNACT2 CSK CSNK2B CST3 CST7 CSTB CTBS CTC1 CTRC CTSA CTSB CTSC CTSD CTSE CTSF CTSH CTSL CTSO CTSS CTSZ CUL7 CUTC CWC15 CXCL1 CXCL11 CXCL16 CXCL5 CXCL6 CXCL8 CXCL9 CYB5A CYB5R2 CYC1 CYTL1 CZIB DAPK2 DAPP1 DARS1 DBI DBN1 DBNL DCTN1 DCTPP1 DCXR DDAH1 DDAH2 DDHD2 DDO DDOST DDR1 DDTL DECR1 DECR2 DEF8 DGAT2 DGCR6L DGUOK DHODH DHRS4L2 DHTKD1 DHX58 DKK3 DLK1 DLK2 DLL1 DNAJA4 DNAJB1 DNAJB11 DNAJB12 DNAJB14 DNAJB2 DNAJB4 DNAJB6 DNAJC16 DNAJC17 DNAJC21 DNAJC27 DNAJC30 DNAJC6 DNASE2 DNLZ DNM1 DNMBP DNPEP DNPH1 DNTTIP1 DOC2B DOCK7 DOK2 DPEP2 DPF2 DPP4 DPP7 DPY30 DPYD DRAXIN DRC4 DRC8 DSC2 DSG2 DSG3 DTD2 DTNB DTX3 DTYMK DUS2 DUSP28 DUT DXO DYNC1LI2 DYNLL2 DYNLT1 EBAG9 EBI3 ECE1 ECH1 ECHDC3 ECHS1 ECI1 ECI2 ECM1 EDAR EDC4 EEF1D EFCAB14 EFHD2 EFNA1 EFNA4 EGF EGLN2 EHBP1 EHBP1L1 EHD3 EIF1AD EIF2AK3 EIF2B3 EIF2B4 EIF3CL EIF4E2 ELAC1 ELANE ELL ELMO3 ELOA EMILIN1 ENDOG ENG ENGASE ENO3 ENOSF1 ENPP2 ENPP5 ENTPD1 ENTPD2 ENTPD5 ENTPD6 ENTR1 EPB41L2 EPHA1 EPHA4 EPHB1 EPHB2 EPHB4 EPHB6 EPHX2 EPOR EPPK1 EPS8L2 ERAP1 ERAP2 ERI2 ERLEC1 ERMAP ERN1 ERO1B ESAM ESD ESYT2 ETFA ETFDH EVA1C EVI5 EVL EXOC7 EZR F11R F12 F2R F5 F7 FAAH FABP4 FABP5 FADD FADS1 FADS2 FAH FAHD1 FAIM FAM13A FAM153A FAM161B FAM171B FAM177A1 FAM20A FAM219B FAM234B FAM3B FAM3C FAM3D FANCA FARSA FAS FASLG FASN FBLN2 FBLN5 FBP1 FBXL20 FBXO4 FBXO41 FBXO45 FCAR FCER1A FCER2 FCGR2A FCGR2B FCGR2C FCGR3A FCGR3B FCMR FCN1 FCRL1 FCRL2 FCRL3 FCRL5 FCRL6 FCRLB FDFT1 FDX1 FDX2 FEN1 FES FGD3 FGF2 FGFBP2 FGFBP3 FGFR1 FGFR2 FGFR4 FGFRL1 FGL2 FGR FHIT FIS1 FKBP1B FKBP2 FKBP4 FKBP7 FKBP9 FLII FLOT1 FLT1 FLT4 FMO4 FMOD FNIP2 FNTA FOLR3 FOXJ2 FST FSTL1 FSTL3 FTCD FUCA1 FUOM FURIN FUT8 FXYD5 FZD9 G3BP1 GAA GABARAPL2 GAL3ST4 GALNT10 GALNT2 GALNT3 GALNT5 GALNT7 GAMT GATAD2A GATD3 GATM GBGT1 GBP1 GBP2 GBP6 GCA GCDH GCH1 GCHFR GCNT1 GCNT2 GCOM1 GDF15 GDF7 GDI2 GET3 GFAP GFER GFRA2 GGA3 GGACT GGCT GGH GGPS1 GGT1 GGT5 GIMAP5 GIMAP7 GIMAP8 GIPC2 GIPC3 GLB1 GLB1L2 GLB1L3 GLCE GLIPR1 GLIPR2 GLO1 GLRX GLRX3 GLRX5 GLUL GM2A GMDS GMFB GMFG GMPR GMPR2 GNLY GNMT GNPDA1 GNPDA2 GNPNAT1 GNPTG GNRH2 GNS GOLGA3 GOLM1 GOLM2 GORASP2 GOT2 GP1BA GP6 GPA33 GPANK1 GPBP1L1 GPC1 GPC2 GPCPD1 GPNMB GPRC5C GPSM3 GPT GPX7 GRAMD1C GRAP GRB10 GRB2 GRHPR GRINA GRK5 GRN GRSF1 GSDMA GSDMB GSDMD GSN GSS GSTA1 GSTM1 GSTM2 GSTM3 GSTM4 GSTO1 GSTP1 GSTZ1 GTF2B GTF2H1 GTF3C2 GUK1 GUSB GXYLT1 GYPA GYPE GYS1 GZMA GZMB GZMH GZMK GZMM H1-2 H1-6 H2AC11 H2AC15 H2AC6 H2BC11 H2BC12 H2BC15 H2BC4 H2BC5 H2BC6 H2BC7 H2BC8 H2BC9 H3C1 H3C2 H3C6 H4C12 H4C3 H4C4 H4C5 H6PD HACL1 HADH HAGH HAL HAUS5 HAVCR1 HAVCR2 HCLS1 HDAC10 HDDC2 HDGF HDGFL2 HDGFL3 HDHD2 HEBP1 HECTD4 HEG1 HELLS HERPUD1 HEXB HEXIM2 HFE HGD HGF HHEX HIBCH HID1 HIF1AN HINT1 HIP1 HIP1R HLA-A HLA-B HLA-C HLA-DQB2 HLA-DRB1 HLA-DRB5 HLA-E HLA-F HLA-G HMBS HMG20B HMOX1 HMOX2 HMSD HNMT HNRNPUL2 HOMER2 HOOK2 HP HPCAL1 HPD HPGDS HPS1 HPSE HS1BP3 HS6ST1 HSBP1 HSD17B12 HSD17B14 HSF1 HSP90B1 HSPA1A HSPA1L HSPA5 HSPB1 HSPBAP1 HSPBP1 HSPG2 HTATIP2 HYAL1 HYAL3 HYOU1 ICAM1 ICAM2 ICAM3 ICAM5 ICOSLG IDI1 IDO1 IDO2 IDUA IFI16 IFI30 IFIT3 IFNAR1 IFNGR1 IFNGR2 IFT172 IGF1R IGF2R IGFBP2 IGFBP3 IGFBP6 IGFBP7 IGFLR1 IGLL1 IGSF8 IKZF3 IL10 IL10RB IL11RA IL12RB1 IL15RA IL16 IL17RA IL17RB IL18 IL18BP IL18R1 IL18RAP IL19 IL1R1 IL1R2 IL1RAP IL1RN IL23R IL27RA IL2RA IL2RB IL31RA IL32 IL33R IL34 IL4R IL5RA IL6R IL6ST IL7 IL7R IMMT IMPA1 INCA1 ING1 INPP1 INPP5B INPP5D INSL3 INSR INTS10 IPCEF1 IRAG2 IREB2 IRF1 IRF3 ISG15 ISL2 ISOC1 IST1 ITGA2 ITGAL ITGAM ITGAV ITGB2 ITGB5 ITGB7 ITIH4 ITLN1 ITPA IVD JAM2 JAM3 JAML JPT2 JUNB JUND KANK2 KBTBD2 KCNAB2 KDM5A KEL KIAA0319 KIF1C KIF26A KIF2C KIFBP KIFC2 KIR2DL3 KIR2DL4 KIR3DL1 KIR3DL2 KIRREL3 KL KLC1 KLC4 KLF1 KLHDC7B KLHL27 KLK1 KLK14 KLKB1 KLRB1 KLRC4-KLRK1 KLRD1 KLRF1 KLRK1 KMO KMT2B KREMEN1 KRT5 KRTCAP3 KYAT1 KYAT3 KYNU LACTB LAG3 LAIR1 LAIR2 LAMP1 LAMP3 LAMTOR4 LANCL1 LAP3 LARGE1 LAT LAT2 LCP1 LDHA LDHC LDLR LDLRAP1 LEAP2 LEFTY2 LENG1 LEP LEPR LGALS1 LGALS2 LGALS3 LGALS3BP LGALS4 LGALS8 LGALS9 LGALSL LGMN LHPP LIF LILRA2 LILRA4 LILRA5 LILRA6 LILRB1 LILRB2 LILRB3 LILRB4 LILRB5 LIN52 LIPC LIPN LITAF LLGL2 LMAN2 LMAN2L LMF2 LMNB1 LONP1 LOXL3 LPCAT2 LPL LPP LRCH4 LRG1 LRIG1 LRP10 LRP8 LRPAP1 LRRC14 LRRC24 LRRC25 LRRC32 LRRC37A2 LRRC40 LRRC41 LRRC75B LRRC8A LRRFIP1 LRRN1 LSP1 LST1 LTA LTA4H LTB LTBP2 LTBP3 LTBP4 LTBR LTF LUC7L3 LXN LY75 LY75-CD302 LY9 LY96 LYAR LYL1 LYN LYPD3 LYPLAL1 LYRM1 LYSMD3 LYVE1 LYZ LZIC LZTFL1 M6PR MAD1L1 MAF1 MAGI2 MAGOH MAGOHB MAMSTR MAN1A2 MAN1C1 MAN2B2 MANBA MANEA MANF MANSC1 MAP2 MAP2K1 MAP2K3 MAPK12 MAPK13 MAPK3 MAPK9 MAPKAPK2 MAPRE2 MARCHF8 MARCO MARK2 MAST1 MATN2 MAX MBLAC1 MBOAT7 MC1R MCAM MCEMP1 MCF2L MCFD2 MCL1 MCM6 MCM7 MDGA1 MEA1 MECR MED1 MED24 MELTF MEMO1 MEPCE MET METAP1D MFAP3L MFGE8 MFNG MFSD2B MGAM MGAM2 MGAT2 MGAT4B MGLL MGMT MGP MIA MICA MICALL2 MICB MIEF2 MIF MIF4GD MIGA2 MILR1 MINDY1 MINK1 MITD1 MKNK1 MLEC MMAB MMACHC MME MMP1 MMP19 MMP9 MNDA MOCS2 MPDU1 MPHOSPH8 MPI MPO MPP2 MPPED2 MPST MPV17L MRC1 MRE11 MREG MRI1 MROH6 MRPL18 MRPL28 MRPL38 MSH4 MSLN MSR1 MSRA MST1 MTDH MTHFD1 MTHFD2 MTHFS MTHFSD MTIF3 MTR MTRF1L MTSS1 MTSS2 MTUS1 MUC16 MUTYH MVD MX1 MXRA7 MYADM MYCL MYDGF MYH3 MYO9B MYZAP NAA80 NAAA NAALAD2 NADK NADK2 NAE1 NAGA NAGK NAGLU NAGPA NANS NAP1L4 NAPG NAPRT NASP NAXE NBL1 NBN NBPF3 NCAM1 NCAPH2 NCF1 NCF2 NCOA4 NCR1 NCR3 NCS1 NDE1 NDEL1 NDRG3 NDRG4 NDST1 NDUFA3 NDUFV1 NECAP2 NECTIN1 NECTIN2 NEGR1 NEIL2 NELL2 NEO1 NETO1 NEU1 NEXN NF1 NFATC1 NFATC3 NFE2 NFKB1 NFKBIE NFU1 NHEJ1 NHERF1 NHLRC3 NIBAN2 NID1 NINJ1 NIPSNAP2 NIPSNAP3B NIT1 NIT2 NLGN2 NLRP12 NME1-NME2 NME2 NME3 NME4 NMI NMNAT1 NMRAL1 NMRK1 NMT1 NMT2 NOMO1 NOTCH1 NOTCH4 NPC2 NPDC1 NPHP3 NPIPA1 NPIPA5 NPIPB11 NPIPB12 NPIPB13 NPL NPTX1 NPTX2 NPTXR NQO1 NQO2 NRBP1 NRBP2 NRCAM NRM NRP1 NRP2 NSFL1C NSMAF NT5C NT5C2 NT5C3A NT5C3B NT5E NT5M NTAN1 NTN5 NTNG1 NTRK2 NUB1 NUCB1 NUCB2 NUDCD3 NUDT1 NUDT12 NUDT15 NUDT19 NUDT2 NUDT5 NUDT8 NUDT9 NUMB NUMBL NUP188 NUP43 NUP85 NUTF2 OAS1 OAS2 OASL OCLN OGA OGFR OLA1 OLFM1 OLFM4 OPLAH OPN3 OR2T33 OR2W3 ORM1 ORMDL3 OSCAR OXCT1 P4HA2 P4HB PADI2 PADI4 PAFAH2 PAG1 PAK1IP1 PAK4 PALM PAM PANK1 PAOX PAQR9 PARD3 PARK7 PARN PARP1 PARP10 PARP14 PARVA PATL2 PAWR PAXX PBLD PBXIP1 PC PCBD1 PCBD2 PCBP4 PCCB PCDH1 PCDH9 PCIF1 PCMT1 PCNA PCNP PCOLCE PCOLCE2 PCSK7 PCYOX1 PCYT1A PDAP1 PDCD1 PDCD1LG2 PDCD5 PDCD6 PDCD6IP PDE4A PDE5A PDGFC PDGFRA PDIA5 PDK1 PDLIM1 PDLIM5 PDLIM7 PDSS1 PDXDC1 PDXK PDZD2 PDZK1IP1 PEAR1 PECAM1 PECR PEPD PER1 PER3 PEX14 PEX6 PF4 PF4V1 PFAS PFKFB2 PFKM PFN1 PGD PGLS PGLYRP1 PGLYRP2 PGP PGPEP1 PHACTR2 PHGDH PHPT1 PHYHD1 PHYKPL PI16 PI3 PIANP PIEZO1 PIK3AP1 PIK3R3 PIKFYVE PILRA PILRB PINK1 PINLYP PITPNM1 PKD2L1 PKN3 PKNOX1 PKP2 PLA2G15 PLA2G7 PLAU PLAUR PLB1 PLCB2 PLCG2 PLD3 PLEC PLEK PLEKHH1 PLEKHM2 PLEKHO1 PLIN3 PLOD3 PLPBP PLSCR3 PLTP PLXDC1 PLXDC2 PLXNA4 PLXNB2 PLXNC1 PLXND1 PM20D1 PM20D2 PMM1 PMM2 PNKP PNLDC1 PNMA1 PNMA2 PNP PODXL2 POFUT3 POGLUT1 POGLUT3 POLI POLM POLR1H POLR2E POMC POMGNT2 PON2 POR PPA1 PPA2 PPCDC PPCS PPDPF PPID PPIE PPIH PPM1F PPM1G PPM1K PPME1 PPP1R11 PPP1R14A PPP1R16A PPP1R18 PPP1R35 PPP1R9B PPP2R5A PPP2R5D PPP4R4 PPP6R1 PPT1 PPT2 PRCP PRDX1 PRDX2 PRDX3 PRDX5 PRDX6 PREP PRKAB1 PRKCA PRKCD PRKCSH PRKD2 PRKG1 PRMT2IP PRMT7 PROC PROCR PROK2 PROS1 PRPF31 PRPSAP2 PRRC2A PRRT3 PRSS22 PRSS27 PRSS3 PRSS53 PRSS57 PRTN3 PSAP PSENEN PSMA4 PSMB1 PSMB10 PSMB4 PSMD3 PSMD5 PSMD9 PSME1 PSME2 PSMG3 PSMG4 PSPH PSRC1 PSTPIP1 PSTPIP2 PTCRA PTER PTGFRN PTGR1 PTGR2 PTGR3 PTK2B PTK6 PTK7 PTPA PTPN7 PTPRC PTPRCAP PTPRF PTPRJ PTPRM PTPRN2 PTPRS PTRH1 PVALB PVR PXDN PXDNL PXN PYCR3 PYGL PYROXD2 QDPR QPCT QPCTL QSOX1 QSOX2 R3HDM4 RAB11FIP3 RAB1A RAB2B RAB31 RAB35 RAB37 RAB3D RAB3IL1 RAB44 RAB4B RAB5A RAB6A RAB6B RABEP1 RABEP2 RABEPK RABGAP1L RABGGTB RAD23A RAD23B RAD51D RALB RANBP1 RAPGEF2 RASGRP2 RASSF2 RBKS RBM12 RBM4 RBM42 RBMS2 RBMXL1 RBP5 RBP7 RBPMS2 RCN1 RCOR1 RCVRN RDX RECK RECQL RECQL4 REEP4 REG4 RELB RELT REPS1 RER1 RETN REV3L REXO2 REXO4 RFK RGCC RGL4 RGMA RGMB RGS18 RHOC RHOF RHPN2 RIDA RILP RILPL2 RIOX1 RLN2 RMDN1 RNASE1 RNASE2 RNASE3 RNASE4 RNASE6 RNASET2 RNF103-CHMP3 RNF149 RNF168 RNF5 RNPEP RNPS1 ROBO1 ROR1 RP9 RPA1 RPA2 RPE RPIA RPL13 RPL14 RPL8 RPN1 RPP25 RPS6KB2 RPS9 RRAS RRN3 RSPO4 RTN4IP1 RWDD3 S100A10 S100A11 S100A12 S100A13 S100A3 S100A4 S100A9 S100P SACK1E SACK1G SAMD9L SAP25 SARDH SARS2 SAT2 SAXO6 SBK1 SBNO2 SCAMP2 SCAMP3 SCAMP5 SCAPER SCARB2 SCARF1 SCARF2 SCART1 SCD SCGB3A1 SCGB3A2 SCIN SCLY SCN4B SCNM1 SCO1 SCO2 SCP2 SCPEP1 SCRN1 SCUBE1 SDC1 SDC4 SDCBP SDCCAG8 SDK2 SDSL SEC22A SEC31A SEC31B SEC61A2 SECTM1 SELENOM SELL SELP SELPLG SEMA3C SEMA3G SEMA4A SEMA4D SEMA5A SEMA6B SEMA7A SEPHS2 SEPSECS SEPTIN1 SEPTIN11 SEPTIN8 SEPTIN9 SERGEF SERPINA1 SERPINB1 SERPINB6 SERPINB8 SERPINB9 SERPINC1 SERPINE1 SERPINE2 SERPINF1 SERPINF2 SERPING1 SERPINH1 SERPINI1 SET SETMAR SEZ6L SF3B3 SF3B4 SFRP1 SFTPB SFTPD SFXN2 SGF29 SGK3 SGSH SGSM3 SH2B1 SH2B3 SH2D3C SH3BGRL2 SH3BP1 SH3GLB2 SHARPIN SHF SHISA5 SHMT1 SHPK SHROOM1 SIDT2 SIGLEC1 SIGLEC10 SIGLEC12 SIGLEC14 SIGLEC5 SIGLEC6 SIGLEC7 SIGLEC9 SIRPA SIRPB1 SIRPG SIRT1 SIRT5 SKP2 SLA2 SLAMF6 SLAMF7 SLAMF8 SLC12A3 SLC12A4 SLC12A7 SLC12A9 SLC16A1 SLC16A10 SLC16A3 SLC1A4 SLC22A1 SLC22A16 SLC22A4 SLC22A5 SLC23A2 SLC25A11 SLC25A26 SLC27A2 SLC2A6 SLC2A9 SLC30A4 SLC30A6 SLC33A2 SLC36A1 SLC39A4 SLC44A5 SLC47A1 SLC4A1 SLC51A SLC60A2 SLC67A1 SLC6A12 SLC6A13 SLC6A19 SLC6A4 SLC7A11 SLC7A5 SLC7A6 SLC7A6OS SLC7A9 SLITRK5 SLMAP SLPI SLX1B SMAD1 SMAD2 SMAD5 SMAP1 SMARCA4 SMARCB1 SMCR8 SMOC2 SMPD1 SMPD3 SMPDL3A SMTN SNCA SNPH SNRPA SNUPN SNX1 SNX15 SNX17 SNX8 SOAT1 SOD1 SOD2 SORBS1 SORD SORT1 SPACDR SPAG1 SPAG7 SPARC SPARCL1 SPATA20 SPATA2L SPATA33 SPATC1 SPC24 SPECC1L SPG7 SPHK2 SPINK2 SPINK8 SPINT1 SPINT2 SPOCK2 SPOCK3 SPON2 SPOUT1 SPP1 SPPL3 SPRING1 SPRYD4 SRA1 SRGN SRP14 SSBP4 SSC5D SSH3 SSNA1 ST13 ST20-MTHFS ST3GAL1 ST3GAL4 ST3GAL6 ST6GAL1 ST6GALNAC6 ST8SIA1 STAG3 STAMBP STARD3 STAT6 STAU1 STIM1 STK4 STMN1 STX12 STX4 STX7 STX8 STXBP1 SUB1 SUCLG2 SUGP1 SULT1A1 SULT1A2 SULT1A3 SULT2B1 SUMF1 SUMF2 SUMO2 SURF1 SURF6 SUSD1 SUSD4 SUSD5 SWAP70 SYK SYNE2 TACC3 TACSTD2 TAF6 TAGLN TAGLN2 TAL1 TALDO1 TANGO2 TANK TAPBP TAPBPL TAX1BP3 TBC1D13 TBC1D17 TBC1D23 TBCB TBCC TBCE TBL2 TCAP TCEA1 TCF25 TCL1A TCN1 TCN2 TCTN3 TDP1 TDRD12 TDRKH TEC TEF TEK TES TESC TESK2 TF TFF3 TFPI TFPI2 TFPT TFR2 TFRC TG TGFA TGFB1 TGFB2 TGFBI TGFBR1 TGFBR2 TGFBR3 TGM2 TGOLN2 THBD THBS3 THBS4 THEM4 THEM5 THOP1 THTPA THUMPD1 THYN1 TIE1 TIGAR TIGIT TIMM10 TIMP2 TIMP3 TIPE2 TIRAP TKT TLCD4 TLCD4-RWDD3 TLE5 TLR1 TLR3 TLR4 TLR6 TM4SF19 TMC4 TMED8 TMEM106A TMEM107 TMEM116 TMEM132A TMEM158 TMEM163 TMEM176A TMEM176B TMEM191B TMEM200A TMEM220 TMEM229B TMEM230 TMEM258 TMEM259 TMEM70 TMEM86B TMEM9 TMPRSS11E TMPRSS5 TNF TNFAIP2 TNFAIP3 TNFAIP6 TNFAIP8 TNFRSF10A TNFRSF10B TNFRSF10C TNFRSF11A TNFRSF12A TNFRSF13C TNFRSF14 TNFRSF19 TNFRSF1A TNFRSF1B TNFRSF9 TNFSF11 TNFSF12 TNFSF12-TNFSF13 TNFSF13 TNFSF13B TNFSF14 TNFSF8 TNIP1 TNK2 TNNI3 TNR TNRC6A TNXB TOMM40 TOMM40L TOP3A TOR1AIP1 TOR2A TOR3A TP53I3 TPI1 TPK1 TPM4 TPMT TPP1 TPSAB1 TPSB2 TPSD1 TPST1 TPST2 TRAF2 TRAPPC14 TRDMT1 TREM1 TREML1 TREML2 TRIAP1 TRIM21 TRIM25 TRIM26 TRIM27 TRIM3 TRIM38 TRIM39 TRIM4 TRIM40 TRIM5 TRIM56 TRIM58 TRIM64B TRIM8 TRIT1 TRMT1 TRMT2A TRMU TSC22D1 TSC22D4 TSEN34 TSEN54 TSG101 TST TTC16 TTC27 TTC38 TTF2 TUFM TUFT1 TWF1 TWSG1 TXN TXNDC12 TXNDC15 TXNL4B TXNRD1 TXNRD2 TYMP TYMS TYRO3 U2AF1L4 UBAC1 UBE2C UBE2F UBE2L6 UBLCP1 UBXN2B UBXN4 UGDH UGT2B17 ULBP3 UNC119B UNG UPB1 UPF2 UPP1 UROD UROS USP1 USP15 USP28 USP6 USP8 UST UXS1 VAMP2 VAMP5 VAMP8 VASH1 VASN VAT1 VAV1 VCAM1 VCAN VCPKMT VEGFB VEGFC VIM VIT VMO1 VNN1 VNN2 VOPP1 VPS26B VPS28 VPS37A VPS4B VPS9D1 VSIG10 VSIR VSTM1 VTA1 VTI1A VTI1B VWA1 VWA7 VWF WARS1 WASF1 WASF3 WASHC2C WASHC3 WBP2 WDR1 WDR73 WDR81 WFDC1 WFIKKN1 WHR1 WNT9A WWP2 XCL1 XCL2 XRCC4 XXYLT1 YEATS4 YES1 YJU2 YJU2B YOD1 YWHAB ZBED11 ZBP1 ZBTB12 ZBTB16 ZBTB17 ZC3H3 ZCWPW1 ZDHHC12 ZDHHC19 ZFAND1 ZFAND4 ZFP90 ZFYVE19 ZG16B ZKSCAN1 ZKSCAN8 ZNF117 ZNF165 ZNF311 ZNF394 ZNF410 ZNF512 ZNF513 ZNF592 ZNF655 ZNF680 ZNF70 ZNF713 ZNF727 ZNF771 ZNF844 ZP3 ZPR1 ZSCAN12 ZSCAN16 ZSCAN21 ZSCAN23 ZSCAN26 ZYX

Column: 41588_2025_2096_MOESM4_ESM.xlsb-Table_17-Unnamed_1; 41588_2025_2096_MOESM4_ESM.xlsb-Table_17-Unnamed_2
Genes (87): ACP5 ADAM22 ADAM23 ADAMTS13 AGER ALCAM ASAH2 BOC CCL23 CCL3 CD163 CD200R1 CD274 CD300C CDH5 CHI3L1 CHIT1 CLEC1B CPM CRTAM CTSD CTSS CTSZ CXCL1 CXCL10 CXCL11 CXCL16 CXCL5 CXCL6 CXCL8 CXCL9 DLK1 EPHB6 FAS FCGR2B GDF15 GRN HAVCR1 HSPB1 IDUA IGFBP7 IL15RA IL16 IL17RA IL18R1 IL1R1 IL1R2 IL33R IL5RA IL6R KYNU LGALS3 LGALS4 LGALS9 LRPAP1 MMP1 MPO NAAA NRP2 PDCD1LG2 PGLYRP1 PI3 PLAU PLAUR PRTN3 RETN RGMA RGMB S100A12 SCARA5 SCARF2 SELP SELPLG SIGLEC9 SIRPA SLAMF7 SPON1 SPON2 TEK TNFRSF1A TNFRSF1B TNFSF12 TNFSF14 TNR TREML2 WFIKKN1 XCL1

Column: 41588_2025_2096_MOESM4_ESM.xlsb-Table_18-Unnamed_2
Genes (40): ACP5 AGER ALCAM CCL3 CD200R1 CD300C CHI3L1 CHIT1 CLEC1B CTSS CTSZ CXCL16 EPHB6 FAS FCGR2B HSPB1 IDUA IGFBP7 IL15RA IL16 IL17RA IL18R1 IL6R LGALS3 LGALS9 LRPAP1 MPO NAAA PI3 PLAUR S100A12 SELP SELPLG SIGLEC9 SIRPA SLAMF7 SPON2 TNFRSF1A TNFRSF1B TNFSF14

Column: 41588_2025_2096_MOESM4_ESM.xlsb-Table_19-Unnamed_4
Genes (61): ABO ACP1 ADGRE1 ADGRE2 ADGRE5 AGER APOL1 ASGR2 B3GNT8 BET1L BTN2A1 BTN3A2 BTN3A3 BTNL8 CANT1 CD8A CHST15 CLEC12A CLEC4C CLEC7A ENTPD6 FAS FCGR2A FCGR3A FCRL1 FES FIS1 FKBP2 IFNGR2 IL11RA IL17RA IL6R IL7R ITGB2 KIAA0319 LILRA5 LRRC32 LRRC37A2 LTBR NAGPA PAM PCSK7 PILRA QSOX1 RABGAP1L RNF149 SAXO6 SECTM1 SELP SELPLG SERPINA1 SIRPA SIRPG SLAMF7 SLMAP ST3GAL1 TNFRSF1A TNFSF14 TREM1 VAMP8 VSTM1

Column: 41588_2025_2096_MOESM4_ESM.xlsb-Table_20-Unnamed_2
Genes (1065): ABCA1 ABCC1 ABCC2 ABCC3 ABCC4 ABCD4 ABCG2 ABHD1 ABO ACADM ACADS ACCSL ACOT1 ACOT2 ACOT4 ACOT7 ACOX1 ACP5 ACP6 ACSM3 ACY3 ADA ADA2 ADAM10 ADAM22 ADAM23 ADAM8 ADAMTS13 ADAMTS5 ADGRA3 ADGRE2 ADORA2A ADPRM AFF3 AFG2B AGA AGAP4 AGER AGFG2 AGMAT AGPAT1 AIF1 AKR1A1 AKR1C1 AKR1E2 ALCAM ALDH4A1 ALDH6A1 ALDH7A1 ALDH8A1 ALDH9A1 ALDOC ALMS1 ALPL ANG ANKRD27 ANKRD28 ANKRD40 ANPEP APLP2 APMAP APOL1 APRT AQP10 ARFIP1 ARHGAP33 ARHGAP39 ARHGAP45 ARL3 ARMC7 ARSA ARVCF ASPH ATAT1 ATG4C ATP10D ATP1B2 ATP5MF ATP8B2 ATP8B4 ATRAID AZU1 B3GAT3 B3GNT5 B4GALT1 BAG6 BAZ1B BBOF1 BBS1 BCAT1 BCL9 BFAR BIN1 BLMH BLOC1S6 BMERB1 BMP6 BOC BORCS6 BORCS7 BPHL BPI BST1 BTD BUD13 BUD31 BZW1 C12orf43 C19orf53 C1RL C2 C4A C4B C4BPA C6orf47 C8orf82 CA13 CABP5 CAD CALR CALY CAMTA2 CAPG CAPN1 CAPN2 CASKIN2 CASP9 CBR1 CBS CCDC126 CCDC159 CCDC163 CCDC17 CCDC57 CCDC6 CCDC9B CCHCR1 CCL23 CCL3 CCL4 CCL5 CCN3 CCNH CCNT2 CCT6A CD109 CD14 CD163 CD177 CD200R1 CD2BP2 CD300A CD300C CD300LF CD33 CD38 CD40 CD48 CD5 CD59 CD68 CD7 CDA CDC123 CDCP1 CDH6 CDK10 CEP68 CEP89 CERS4 CERT1 CETP CHCHD10 CHD7 CHI3L1 CHI3L2 CHIT1 CHKB CHMP1A CHPT1 CHRNA5 CHST11 CLEC11A CLEC12A CLEC1B CLN3 CLN5 CLYBL CMPK1 CNDP2 CNN2 CNNM2 CNOT3 CNP CNPY3 COBLL1 COL11A2 COL18A1 COLEC12 COLGALT1 COLQ COMT COPS6 COQ6 CORO1A COXFA4L3 CPNE1 CPS1 CPT1B CPT2 CPXM1 CRAT CREB3L4 CRELD1 CRISP2 CRISPLD2 CRTAM CRYZ CSGALNACT2 CST7 CSTB CTRC CTSA CTSB CTSC CTSF CTSH CTSL CTSS CUL7 CUTC CXCL1 CXCL16 CXCL5 CXCL6 CXCL8 CXCL9 CYB5A CYC1 CYTL1 CZIB DCTN1 DCTPP1 DDAH1 DDAH2 DDO DDOST DDR1 DDTL DEF8 DGAT2 DHODH DHTKD1 DLK1 DNAJA4 DNAJB11 DNAJC16 DNAJC17 DNAJC21 DNAJC30 DNASE2 DOC2B DOCK7 DPEP2 DPF2 DPP7 DPY30 DPYD DRAXIN DRC4 DSC2 DSG2 DTX3 DUS2 DUT DYNC1LI2 DYNLL2 ECHS1 ECI1 ECI2 ECM1 EDAR EDC4 EEF1D EFHD2 EGLN2 EIF2B3 EIF2B4 EIF3CL ELANE ELL ELMO3 EMILIN1 ENDOG ENOSF1 ENTPD5 EPB41L2 EPHB2 EPHB4 EPHB6 EPHX2 EPOR EPPK1 ERAP2 ERI2 ERO1B ESD ETFA ETFDH EVA1C EXOC7 F12 F5 F7 FAAH FADS1 FADS2 FAH FAM161B FAM177A1 FAM219B FAM3D FANCA FARSA FASN FBXL20 FBXO4 FBXO41 FBXO45 FCER2 FCGR2B FCN1 FCRL1 FCRL2 FCRL3 FCRL6 FDFT1 FDX1 FGF2 FKBP7 FKBP9 FLII FMO4 FNIP2 FSTL1 FSTL3 FZD9 GAA GABARAPL2 GAL3ST4 GALNT2 GAMT GBGT1 GBP6 GCDH GCH1 GCNT2 GDF15 GET3 GFRA2 GGA3 GGH GGT1 GIMAP5 GLB1L2 GLB1L3 GLCE GMFB GNLY GNMT GNPTG GNRH2 GOLM1 GOT2 GP6 GPANK1 GPC2 GPT GPX7 GRB10 GRINA GRN GSDMA GSDMD GSTA1 GSTM1 GSTM3 GSTO1 GSTP1 GTF2B GTF2H1 GTF3C2 GXYLT1 GYPA GZMB GZMK GZMM H1-2 H1-6 H2AC11 H2AC15 H2AC6 H2BC11 H2BC12 H2BC15 H2BC4 H2BC5 H2BC6 H2BC7 H2BC8 H2BC9 H3C1 H3C2 H3C6 H4C12 H4C3 H4C4 H4C5 H6PD HAUS5 HAVCR1 HDHD2 HELLS HFE HGF HIBCH HID1 HIF1AN HLA-A HLA-C HLA-DQB2 HLA-DRB5 HLA-F HLA-G HOOK2 HP HPD HPGDS HSD17B12 HSPA1L HSPB1 HSPBAP1 HSPBP1 HTATIP2 ICAM5 ICOSLG IDO1 IDO2 IDUA IFNAR1 IFT172 IGF2R IGFLR1 IGLL1 IKZF3 IL11RA IL16 IL17RA IL17RB IL18R1 IL1R1 IL1R2 IL23R IL2RA IL33R IL4R IL5RA INCA1 INPP5B IRAG2 IREB2 IRF1 ISG15 ISL2 ITGB5 IVD JUNB KANK2 KBTBD2 KDM5A KIF1C KIF26A KIF2C KIFC2 KIRREL3 KLC4 KLF1 KLHDC7B KLHL27 KLKB1 KMO KMT2B KRTCAP3 KYAT1 KYAT3 KYNU LACTB LAIR2 LAMTOR4 LANCL1 LCP1 LDHA LDLR LEAP2 LENG1 LGALS2 LGALS4 LGALS9 LILRA4 LILRA5 LILRA6 LILRB1 LILRB2 LILRB3 LILRB4 LILRB5 LIN52 LIPC LIPN LITAF LLGL2 LMAN2 LMAN2L LMF2 LOC400499 LPL LRP8 LRRC14 LRRC24 LRRC25 LRRC41 LRRC75B LRRC8A LRRN1 LTA LTA4H LTB LTBR LTF LY96 LYPLAL1 LYRM1 LYZ MAMSTR MAN1C1 MANEA MANSC1 MAPK3 MARK2 MAST1 MAX MBLAC1 MBOAT7 MC1R MCM6 MCM7 MDGA1 MEA1 MED1 MED24 MEMO1 MEPCE MFAP3L MFGE8 MGAM MGAM2 MGAT2 MIA MICA MICB MIEF2 MIF MIF4GD MIGA2 MINK1 MLEC MMACHC MMP1 MPDU1 MPI MPO MPP2 MPV17L MRC1 MREG MRI1 MROH6 MRPL38 MSH4 MSR1 MST1 MTHFS MTRF1L MYADM MYCL MYH3 NAAA NAALAD2 NADK2 NAGPA NAPRT NASP NBPF3 NCOA4 NCR3 NDRG4 NDST1 NDUFA3 NDUFV1 NEGR1 NEIL2 NEO1 NEU1 NF1 NFATC3 NFU1 NHERF1 NIBAN2 NID1 NIPSNAP2 NIPSNAP3B NLGN2 NLRP12 NOMO1 NOTCH4 NPHP3 NPIPA1 NPIPA5 NPIPB11 NPIPB12 NPIPB13 NPL NQO1 NQO2 NRBP1 NRBP2 NRCAM NSMAF NTAN1 NTN5 NTNG1 NUCB1 NUDT12 NUDT19 NUDT8 NUDT9 NUMB NUMBL NUP188 NUP43 OAS1 OAS2 OASL OLA1 OPLAH OPN3 OR2T33 OR2W3 OSCAR P4HA2 PAK1IP1 PANK1 PAOX PAQR9 PARN PARP10 PATL2 PC PCCB PCIF1 PCNA PCOLCE PCOLCE2 PCYT1A PDCD1LG2 PDCD5 PDGFRA PDIA5 PDLIM1 PDLIM7 PDSS1 PDXDC1 PEAR1 PECR PER1 PEX6 PF4V1 PFAS PFN1 PGLYRP1 PGPEP1 PHGDH PHYHD1 PI3 PIEZO1 PIK3R3 PKD2L1 PKNOX1 PLA2G15 PLAU PLEKHH1 PLEKHM2 PLOD3 PLTP PM20D2 PNLDC1 POFUT3 POGLUT1 POGLUT3 POLR1H POMGNT2 PON2 PPA1 PPDPF PPID PPIE PPM1G PPP1R16A PPP1R35 PPP2R5D PPP4R4 PPT1 PPT2 PRDX1 PRDX6 PRKCSH PRMT7 PROC PRPF31 PRSS27 PRTN3 PSMB1 PSMB10 PSMD3 PSPH PSRC1 PTCRA PTGFRN PTGR1 PTGR2 PTK2B PTK6 PTPA PTRH1 PYCR3 PYGL PYROXD2 QDPR QPCTL RAB35 RAB37 RAB3D RAB3IL1 RAB4B RABEP2 RABGGTB RAD23A RAPGEF2 RBM4 RBMXL1 RBP7 RCVRN RDX RECQL4 REG4 RELT RETN REV3L RGL4 RGMB RHOF RHPN2 RIOX1 RNASE1 RNASE4 RNASE6 RNF168 RNF5 RNPEP RNPS1 RP9 RPE RPL8 RPP25 RPS9 RRN3 RSPO4 RWDD3 S100A10 S100A11 S100A12 SACK1E SACK1G SARDH SAT2 SBK1 SBNO2 SCAMP2 SCAMP5 SCARF2 SCART1 SCD SCGB3A2 SCO1 SCO2 SDCBP SEC61A2 SECTM1 SELL SELP SELPLG SEMA3C SEMA3G SEMA4D SEMA5A SEPHS2 SEPTIN8 SERPINA1 SERPINB1 SERPINE2 SERPINF1 SERPING1 SET SF3B3 SFRP1 SFXN2 SGF29 SGSM3 SH2B3 SH3GLB2 SHARPIN SHF SHISA5 SHROOM1 SIGLEC1 SIGLEC12 SIGLEC14 SIGLEC6 SIGLEC7 SIGLEC9 SIRPA SIRPB1 SIRPG SKP2 SLAMF6 SLAMF7 SLC12A3 SLC12A4 SLC16A10 SLC16A3 SLC1A4 SLC22A1 SLC22A16 SLC22A4 SLC22A5 SLC23A2 SLC25A11 SLC25A26 SLC27A2 SLC2A6 SLC2A9 SLC30A4 SLC30A6 SLC33A2 SLC36A1 SLC39A4 SLC44A5 SLC47A1 SLC51A SLC60A2 SLC6A12 SLC6A13 SLC6A19 SLC6A4 SLC7A11 SLC7A5 SLC7A6 SLC7A6OS SLC7A9 SLPI SLX1B SMARCB1 SMCR8 SMPD3 SMPDL3A SNCA SNX17 SOAT1 SORD SORT1 SPACDR SPAG7 SPARCL1 SPATA20 SPATA2L SPATA33 SPATC1 SPC24 SPECC1L SPG7 SPINK2 SPINT1 SPON2 SPP1 SPPL3 SPRYD4 ST3GAL1 STAG3 STAMBP STMN1 STX7 STXBP1 SUCLG2 SULT1A1 SULT1A2 SULT1A3 SULT2B1 SUMO2 SURF6 SWAP70 SYNE2 TAF6 TAL1 TANGO2 TAPBP TAPBPL TBC1D13 TBL2 TCAP TCF25 TCN1 TCN2 TDRD12 TESK2 TFF3 TFPI TFPT TFR2 TGFA TGFB1 TGM2 THBS3 THBS4 THEM4 THEM5 THUMPD1 TIE1 TIMP3 TKT TLCD4 TM4SF19 TMC4 TMEM107 TMEM132A TMEM163 TMEM176A TMEM176B TMEM191B TMEM200A TMEM220 TMEM229B TMEM230 TMEM258 TMEM259 TMEM70 TMEM86B TMPRSS11E TMPRSS5 TNFAIP6 TNFRSF10A TNFRSF10C TNFRSF11A TNFRSF14 TNFRSF19 TNFRSF1B TNFSF11 TNFSF12 TNFSF12-TNFSF13 TNFSF13 TNFSF13B TNFSF14 TNXB TOMM40 TOMM40L TOP3A TOR2A TOR3A TPSB2 TPST2 TRAPPC14 TREM1 TREML2 TRIM27 TRIM38 TRIM39 TRIM4 TRIM64B TRIM8 TRIT1 TRMT2A TSC22D4 TSEN34 TSEN54 TTC16 TTC27 TTC38 TUFT1 TXNRD2 TYMP TYMS UGT2B17 ULBP3 UNC119B UPB1 UPF2 UPP1 UROD UROS USP1 USP6 VAMP2 VMO1 VPS26B VPS28 VSTM1 VWA7 VWF WARS1 WASHC2C WDR1 WDR73 WFDC1 WFIKKN1 WHR1 XCL1 XXYLT1 YES1 YJU2B YWHAB ZBTB12 ZC3H3 ZCWPW1 ZDHHC12 ZDHHC19 ZFAND4 ZG16B ZKSCAN1 ZKSCAN8 ZNF165 ZNF311 ZNF394 ZNF410 ZNF512 ZNF513 ZNF680 ZNF70 ZNF713 ZNF727 ZNF771 ZNF844 ZPR1 ZSCAN12 ZSCAN16 ZSCAN21 ZSCAN23
